Paper: PMC5237827
Gene lists read by software from the paper's tables and supplementary files (Rummagene). Names were converted to human gene symbols, whatever the organism studied; row order is not kept.

Column: fneur-07-00241.nxml--Locus
Caption: patients in whom a dystonia syndrome clearly is inherited as a monogenic trait (Table **1**)  List of genes for monogenic forms of isolated and combined dystoniasTorsinAHPCLTAF1TUBB4GCH1, TH, SPRTHAP1–MR1GLUT1 (SLC2A1)PRRT2e-SGATP1A3PRKRACACNA1BANO3GNALKCTD17COL6A39q34
Genes (14): COL6A3, PRRT2, PRKRA, TOR1A, SLC2A1, PNKD, ANO3, GNAL, ATP1A3, SGCE, THAP1, HPCA, TUBB4A, TAF1

Column: fneur-07-00241.nxml--Gene_name
Genes (12): PRKRA, GNAL, THAP1, ATP1A3, HACL1, ANO3, COL6A3, TAF1, CACNA1B, MR1, PRRT2, KCTD17
